Paper: PMC11923921
Source: Rummagene, which extracts columns of genes from supplementary tables. Genes are given as human symbols even where the study used another organism, and not in the table's order.

Column: ADVS-12-2410510-s003.docx-13-Gene
Genes (13): GAPDH GATA4 MYH6 MYH7 MYL2 MYL7 NANOG NKX2-5 POU5F1 RPLP0 TNNI1 TNNI3 TNNT2
